Paper: PMC8724861
Source: Rummagene, which extracts columns of genes from supplementary tables. Genes are given as human symbols even where the study used another organism, and not in the table's order.

Column: mmc4.xlsx-Proteomics-Calu-1_4h_proteomics
Caption: Supplemental Data S3
Genes (21): QDPR ADD3 PSMB6 CCN1 PRKCI DKC1 SPC25 CD151 PSMB2 GSR DHX36 EXOC1 IFI35 FDX1 PLCB3 TNC LUM NUP35 PSMA2 NUP50 TBCE

Column: mmc4.xlsx-Proteomics-Calu-1_24h_proteomics
Caption: Supplemental Data S3
Genes (184): SERPINF1 GSR PPP1CB RPS6KA4 BYSL NUP37 NAT10 GPKOW ARHGDIB RNF181 VIM GPX1 NDC80 GLO1 SPTBN2 PES1 AFP HADH LAMTOR5 HMOX1 CIAO2B DEK RBM17 SMARCC2 CHMP3 TCOF1 UNC13D PTMS STAT2 MAP2K1 CHD4 EIF2AK2 SUMO1 PSMB9 CREB1 IFIT1 FBXO22 NUP43 PROS1 RNF20 OXCT1 SRSF7 KANK2 MRPL52 C9orf78 HSPH1 DLST UBTF LMAN2L CETN2 NRBP1 PHLDB2 LASP1 BABAM1 TMA16 PRPF3 SLC30A1 TBC1D5 RBBP7 CEP170 NDUFS4 TMEM126A TRMT1L PPP1R11 ZNF638 HDAC1 RAD23A TFPI RABIF UBXN1 HMGB2 TXNL1 MORF4L1 RND3 HNRNPU NFYA BAZ1B TRA2B APOA1 STK39 SDC1 LBH PARP1 SLC3A2 POLD3 CHCHD4 CCDC50 GPX4 ZC3H18 MMP14 EPN1 COL1A1 RPL29 NR2C2AP LAMC1 SMAD2 TP53I3 SART1 FBLN1 KHSRP POLR2G ITIH2 MCM3 RPL19 FASTKD4 ARHGAP29 NELFE MAVS TFG LMO7 HCFC1 ARPP19 THOC3 BANF1 F5 CKS1B GLB1 PKP2 UBE3A RBMS2 MDH2 LANCL2 DDX47 AXL EDC4 SMARCE1 SCOC CCAR2 PALLD UHRF1 IQGAP3 ILKAP CARHSP1 TARDBP TPBG PNPO CHMP4B GNAI1 SRRM2 FANCI PABPN1 SRP54 ZNF185 SEC23IP CC2D1A RAB10 DPH5 DDX18 TAX1BP3 TNS3 PWP1 DLD PEX14 ABI1 FKBP8 ACIN1 MAP1S GNPNAT1 PDLIM7 MPST PRPF40A ARFGEF2 ZPR1 HBD SLC2A1 KDELR2 LSM2 CD2BP2 LUZP1 QTRT1 GYG1 F10 TNPO2 PPIH SRXN1 NOP2 TXNRD1 HNRNPM PML CLTA ADAR HIVEP2 CD151 SLC38A2

Column: mmc4.xlsx-Proteomics-NCI-H358_4h_proteomics
Caption: Supplemental Data S3
Genes (19): GRK2 MOV10 SCRIB NUP205 LSM4 NUDT9 NOLC1 CASP6 PACSIN3 SMARCC1 TSNAX GMPR2 RSF1 STK25 DLD GSDMD POU2F1 DNAAF5 MRPL21

Column: mmc4.xlsx-Proteomics-NCI-H358_24h_proteomics
Caption: Supplemental Data S3
Genes (29): GCSH HEBP1 GCLC ACAT1 EIF4E LSM7 PAK1 MYLK2 STXBP1 GYS1 PRKACA HSPA6 SART1 ITM2B CTH POLR1G SLFN5 EML2 ME2 MAX ACOX1 GOT2 HECTD1 MAP1LC3B2 FTO PSMB7 RAB8A SVIL PEX19

Column: mmc4.xlsx-TRO-Calu-1_4h_TRO
Caption: Supplemental Data S3
Genes (69): IL18 EPHB1 SQSTM1 HAUS4 SAE1 EIF3K SCUBE1 RAD21 PRKAR1A RHOT2 OGT SERPINB8 EIF2AK2 WRAP53 THUMPD1 DST RPS8 MIA3 HERC4 CARS1 USO1 SMS SLC30A1 EZH2 TRIM28 PPP6R1 HSD17B10 FAT1 GMDS LUC7L CCAR2 RRAGC COPS6 DCTN5 ACSL4 FTL RHOB SUCLG1 PGK1 IFT25 RDH11 CRIP1 NTMT1 MRPS17 ZNF428 SRSF7 ERBIN CCDC47 TNC GOLGB1 SNX5 SELENBP1 USP32 MRPS18B CCT8 PDCD6IP SND1 RPS29 MT1X PGD RPL4 AIMP2 NAA15 RNPEP MYO6 MAPRE1 CBR3 CRIP2 UFD1

Column: mmc4.xlsx-TRO-Calu-1_24h_TRO
Caption: Supplemental Data S3
Genes (260): SEC23A PPP1CA KDSR VIM PSMD9 UBXN4 STAU1 NRP2 POLR2G ARF4 RPS8 RAC1 LMNB2 DYNC1H1 PTP4A1 MAPRE1 PRDX6 EIF3M APMAP PSMA5 NTMT1 HEBP1 NOL3 ADRM1 CLTC HMOX2 GLRX3 EIF3G CDC5L CPSF6 NPM3 TOLLIP NDUFS1 YWHAE SH3BGRL3 GSTM3 CRIM1 DDX18 PSME3 PHGDH OSBPL3 LYPLA2 TAPBP SBDS EFTUD2 SUCLG1 SQSTM1 HAGH TCP1 SRP72 EEF1G NAT10 FBN1 HINT1 UBE2Z AXL AHCY RPN1 PYGB INTS3 COPS3 MRPS18A HSD17B10 CAND1 CTDP1 PURB ASPSCR1 NUDT5 CCT8 UBP1 PGP PRPS1 RND3 CENPH PRKAR1A TMPO CFL1 RHOB CTCF PTBP1 ABCE1 GGA3 PTPRF APEH GAMT CBR3 CCN2 EPHB2 EIF2A CFI PC CTSC PPP3CA IFIT2 CKB PDE4DIP MT1X GSPT1 PRPS2 CSTF2T P3H1 SSU72 CARM1 RFTN1 PIH1D1 CAD DNAJB1 TMF1 TTC1 ALB ATP6V0D1 PKM NUTF2 CASK CBX3 PAPSS1 DNM1L RAD21 EHD4 LRRFIP1 ERP29 NNMT HSPG2 PPA1 SRI HAT1 GTF3C1 PDCD6IP FERMT2 HDGF GPX1 AFAP1 PDCL3 ECPAS UCHL1 DCTN3 POLR1D TRIM28 FTH1 GOLPH3 ALG1 KIRREL1 ERC1 POLR2C YWHAQ NCAPH2 ALCAM RANBP1 CLEC3B NDUFS2 EIF3I CAV1 RABGAP1 EIF2S2 GLS SAE1 PQBP1 GLIPR1 CROT NDRG1 MID1 DDX39B EDIL3 PGRMC2 TXLNG HADHB STX12 HEXA CAV2 TFPI FNTA NUBP1 YWHAG CSPG4 YARS2 GARS1 PCBP1 S100A11 EEF1A1 UBA2 RPA3 FNBP1 ANKLE2 CAPZB MAD2L1 PPM1B AKT2 EED ACAA1 CALR CHD4 CFL2 DCTN1 MATR3 MTHFD1 SLC1A5 GLO1 EXOSC1 GTF2B PPIL1 FABP5 NPM1 SOD1 WARS1 COPG1 SNAP23 NAPA RRBP1 USO1 PEX19 CPNE1 RPS12 STT3A CARS1 NOP56 UBE3A CIP2A HK2 HDAC2 DCTN6 CTPS1 CCS RPS21 MARS1 TUBB CDA NAMPT ANXA1 SNRPC ACAT1 NPEPPS MAPRE2 DAG1 LIMCH1 RPL18 RPS3 CTSD CTSB FAH ARMCX3 PMAIP1 SLC30A1 BAIAP2 IDH3B DRG1 RPL18A GPD2 RTN4 IARS1 RBBP4 CCDC47 HNMT SELENOF NAGA METAP1 CIAPIN1 INPP1 NIBAN2 CNTNAP1 UROD

Column: mmc4.xlsx-TRO-NCI-H358_4h_TRO
Caption: Supplemental Data S3
Genes (32): UGDH YES1 CPSF1 RDH11 IDH3B USO1 SNAP23 NUBP1 CPT2 CD109 MAD2L1 PLXNA1 TAGLN2 PXN NTMT1 RAB31 WDR12 PDCD6IP CASP8 MPI P4HTM MRPL22 PC TBPL1 NME1 OTUD6B CCDC47 FNDC3A THOC5 TBL2 ARHGEF7 ACSL4

Column: mmc4.xlsx-TRO-NCI-H358_24h_TRO
Caption: Supplemental Data S3
Genes (48): TIMM8A AP1G1 CLIC4 DNAJC2 ABHD4 USO1 MT1X SETD7 EHD1 MAD2L1 KDELR2 SRI PLD3 CHKA BZW2 UNC119B DR1 CHMP5 ALAD CRELD1 RPL8 IDH2 ACAA1 PAK2 NIBAN2 SAE1 ADSL SLFN14 USP19 MBNL1 DNAL1 UGT8 HMGB3 EML2 RPA2 FTL WDR12 GCLC UBA2 TNFRSF10B ISG15 SORT1 RABGGTA ZFYVE19 SFN MT2A ALDH3A2 CTBP2

Column: mmc5.xlsx-Calu-1_proteomics-Genes
Caption: Supplemental Data S4
Genes (23): SARS2 HARS1 KARS1 NARS1 CARS1 SARS1 FARSB TARS3 GARS1 IARS1 YARS2 MARS1 QARS1 EPRS1 TARS1 WARS1 VARS1 LARS1 RARS1 AARS1 YARS1 DARS1 IARS2

Column: mmc5.xlsx-NCI-H358_proteomics-Genes
Caption: Supplemental Data S4
Genes (23): CARS1 VARS1 FARSA MARS1 EPRS1 QARS1 GARS1 IARS1 SARS2 RARS1 IARS2 HARS1 DARS1 LARS1 YARS2 KARS1 FARSB YARS1 SARS1 TARS1 WARS1 AARS1 NARS1

Column: mmc5.xlsx-Calu-1_TRO-Genes
Caption: Supplemental Data S4
Genes (22): HARS1 CARS1 IARS2 GARS1 EPRS1 SARS1 RARS1 LARS1 AARS1 KARS1 TARS1 DARS2 VARS1 FARSB NARS1 SARS2 YARS1 QARS1 MARS1 WARS1 IARS1 DARS1

Column: mmc5.xlsx-NCI-H358_TRO-Genes
Caption: Supplemental Data S4
Genes (24): TARS1 CARS1 EPRS1 YARS2 SARS2 DARS1 RARS1 WARS1 NARS1 IARS2 HARS2 QARS1 SARS1 AARS1 HARS1 DARS2 KARS1 MARS1 IARS1 VARS1 FARSB GARS1 YARS1 LARS1
